Paper: PMC11004729
Source: Rummagene, which extracts columns of genes from supplementary tables. Genes are given as human symbols even where the study used another organism, and not in the table's order.

Column: v1.xml-Table_1-Protein
Genes (19): ATXN2 RO60 FXR1 MYO5A PRRC2C FAM120A UPF1 ATXN2L HELZ2 ELAVL1 EIF4G3 ZC3HAV1 AGO3 HNRNPUL2 STAU2 STAU1 MOV10 FUBP3 TRIM25
